Paper: PMC11738629
Gene lists read by software from the paper's tables and supplementary files (Rummagene). Names were converted to human gene symbols, whatever the organism studied; row order is not kept.

Column: Table1.xlsx-Supplementary_Table_4-gene
Genes (1719): AAK1, AARS1, ABCB1, ABCF1, ABHD2, ABI1, ABLIM1, ABT1, ACAD9, ACADVL, ACAP1, ACAP2, ACAT1, ACBD5, ACIN1, ACLY, ACO2, ACP5, ACSF3, ACSL1, ACTB, ACTG1, ACTR2, ACTR3, ADAM12, ADAM8, ADAR, ADD3, ADGRE5, ADGRF3, ADGRG1, ADM, AHCTF1, AHNAK, AHSA1, AIF1, AIP, AK2, AKAP13, AKAP8L, AKAP9, AKIRIN2, AKNA, AKT2, ALAS2, ALOX5, AMBRA1, AMD1, AMDHD2, AMPD2, AMZ2, ANAPC11, ANAPC15, ANKRA2, ANKRD11, ANKRD12, ANKRD26, ANKRD28, ANKZF1, ANO9, ANP32B, ANP32E, ANXA1, ANXA2, ANXA5, AP1G1, AP1S2, AP2M1, APAF1, APBB3, APEX1, APLP2, APOBEC3A, APOBEC3G, APP, ARAF, ARAP2, ARF1, ARGLU1, ARHGAP17, ARHGAP25, ARHGAP27, ARHGAP30, ARHGAP33, ARHGAP4, ARHGDIA, ARHGDIB, ARHGEF1, ARID1B, ARID2, ARID4A, ARID4B, ARID5A, ARID5B, ARK2N, ARL4C, ARL6IP5, ARLN, ARMCX5, ARPC1B, ARPC2, ARPC3, ARPC5, ARPP19, ARRB2, ARRDC2, ASAH1, ASH1L, ASPM, ATAD2, ATAD5, ATF3, ATF4, ATF5, ATF6, ATF7, ATF7IP, ATG13, ATG16L2, ATG3, ATM, ATOX1, ATP11A, ATP1A1, ATP2A2, ATP2B1, ATP5F1A, ATP5F1B, ATP5F1C, ATP5F1E, ATP5MC2, ATP5MC3, ATP5ME, ATP5MF, ATP5MG, ATP5MJ, ATP5PF, ATP6V0B, ATP6V0E1, ATP6V1G1, ATRX, ATXN1, AUP1, B2M, B3GNT2, BAG4, BANK1, BAZ1A, BAZ2A, BCAS4, BCL11B, BCL2A1, BCL6, BCL7B, BCLAF1, BCOR, BECN1, BEST1, BHLHE40, BIN2, BIRC3, BIRC5, BIRC6, BIVM, BLTP1, BLTP2, BLTP3B, BMS1, BNIP3L, BOD1L1, BORCS7, BPGM, BPTF, BRCA1, BRD2, BRD4, BRD9, BRMS1, BST1, BST2, BTAF1, BTBD6, BTF3, BTG1, BTG2, BTN3A2, BUB1B, BZW1, BZW2, C11orf58, C11orf68, C12orf57, C12orf75, C16orf54, C16orf95, C1orf162, C21orf58, C2CD5, C5AR1, C9orf72, C9orf78, CA1, CALM1, CALM2, CALR, CAMK2G, CAMTA1, CAND1, CANX, CAP1, CAPN1, CAPRIN1, CAPZA1, CAPZB, CARD11, CARD16, CARD19, CARD8, CAST, CBFA2T2, CBX3, CBX5, CCAR1, CCDC186, CCDC34, CCDC50, CCDC69, CCDC82, CCDC88A, CCDC88B, CCDC88C, CCL3, CCL3L1, CCL4, CCL4L2, CCL5, CCM2, CCNG1, CCNI, CCNK, CCNL1, CCR10, CCR7, CCT4, CCT7, CD14, CD22, CD226, CD244, CD247, CD300A, CD300E, CD37, CD3D, CD3E, CD3G, CD4, CD44, CD48, CD52, CD53, CD55, CD6, CD63, CD69, CD74, CD79A, CD83, CD86, CD8A, CD96, CD99, CDC25B, CDC27, CDC34, CDC37, CDC42, CDC42SE2, CDC5L, CDC73, CDCA5, CDCA8, CDK11A, CDK11B, CDK13, CDKN1A, CDS2, CDV3, CEBPB, CENATAC, CENPB, CENPC, CENPE, CENPF, CEP250, CEP350, CEP63, CEPT1, CES2, CFAP251, CFD, CFL1, CFLAR, CHCHD2, CHCHD7, CHD1, CHD2, CHD3, CHD8, CHD9, CHLSN, CHMP1B, CHMP4B, CHORDC1, CHRNB1, CHST12, CHST15, CIB1, CIITA, CIPC, CIRBP, CISD3, CIT, CLEC2B, CLEC2D, CLEC7A, CLIC1, CLK1, CLN8, CLPX, CLSTN1, CMTM6, CNBP, CNOT1, CNOT3, CNOT6L, CNOT8, COA6, COA8, COG6, COL6A2, COMMD4, COMMD6, COP1, COPS2, COQ10B, CORO1A, CORO6, COTL1, COX4I1, COX5B, COX6A1, COX6B1, COX6C, COX7A2, COX7B, COX7C, COX8A, COXFA4, COXFA4L3, CPAP, CPNE1, CPSF7, CPVL, CRBN, CREBBP, CREM, CRIPT, CRNKL1, CRYZL1, CS, CSDE1, CSE1L, CSF3R, CSKMT, CSNK1A1, CSRNP1, CST3, CST7, CSTA, CTDP1, CTDSP2, CTNNB1, CTSB, CTSC, CTSD, CTSS, CTSZ, CUL3, CUX1, CXCL2, CXCL8, CXCR4, CYBA, CYBB, CYCS, CYFIP2, CYLD, CYTH1, CYTIP, DAAM1, DAZAP2, DBI, DCAF5, DCLRE1C, DDI2, DDIT3, DDIT4, DDX17, DDX21, DDX24, DDX39A, DDX3X, DDX5, DDX6, DECR1, DEGS1, DEK, DENND3, DENND4A, DERL2, DGAT1, DGKD, DGKZ, DHX37, DHX40, DHX8, DHX9, DIAPH1, DLD, DLG1, DLGAP5, DMTF1, DNAJA1, DNAJB1, DNAJB4, DNAJC1, DNAJC15, DNAJC21, DNAJC4, DNAJC8, DNMT1, DNTTIP2, DOCK11, DOCK2, DOCK8, DRAP1, DRG2, DUSP1, DUSP2, DYNC1H1, DYNC2LI1, DYNLL1, DYNLRB1, DYRK1B, EDF1, EEA1, EEF1A1, EEF1B2, EEF1D, EEF2, EFHD2, EGR1, EHBP1L1, EHD1, EHMT1, EIF1, EIF2B2, EIF2S3, EIF3A, EIF3B, EIF3G, EIF3I, EIF3K, EIF4A2, EIF4A3, EIF4EBP2, EIF4G2, EIF5, EIF5A, EIF5B, ELF1, ELF2, ELOB, ELOVL1, ELOVL6, ELP1, EMILIN2, EML3, EML4, EMP3, ENO1, ENSA, EP300, EPB41, EPS8, EPS8L2, ERCC6L2, ERP29, ETF1, ETNK1, ETS1, ETV3, EVI2B, EVL, EWSR1, EXOC5, EXOC7, EZR, FAM107B, FAM120B, FANCA, FASTK, FASTKD4, FAU, FBL, FBXO45, FBXO7, FCER1G, FCGR2A, FCGR3A, FCMR, FCN1, FCRL3, FEM1A, FEM1C, FERMT3, FGFR1, FGL2, FGR, FKBP15, FLI1, FLNA, FLNB, FLOT2, FMC1, FMNL1, FNBP1, FNBP4, FOS, FOSB, FOSL2, FOXK1, FOXK2, FOXN2, FOXN3, FOXO1, FOXP1, FPR1, FTH1, FTL, FUOM, FUS, FXR1, FXYD5, FYB1, FYN, FYRD1, FYTTD1, G0S2, GABARAP, GABPB2, GADD45B, GALNT1, GAPDH, GAPVD1, GATA3, GATAD1, GBF1, GBP1, GBP2, GBP5, GCC2, GDPD5, GET4, GGA2, GHITM, GIMAP4, GINM1, GK5, GLS, GLUL, GMFG, GMPPA, GNAI2, GNAI3, GNAS, GNB2, GNG2, GNL1, GNL3, GNLY, GNPTAB, GNPTG, GOLGA3, GOLGA4, GOLGA7B, GOLGA8A, GOLGB1, GPAT4, GPBP1, GPCPD1, GPI, GPM6A, GPM6B, GPR132, GPR183, GPR85, GPSM3, GPX1, GPX4, GRB2, GRINA, GRK6, GRN, GSN, GSPT1, GSTK1, GSTO1, GSTP1, GTF3A, GTF3C3, GTPBP1, GTPBP6, GUK1, GYPC, GZMB, GZMH, H1-10, H1-2, H1-3, H1-4, H1-5, H2AC12, H2AC13, H2AC14, H2AC25, H2AZ1, H3-3B, H4C1, H4C3, HCK, HCLS1, HCST, HDAC5, HDAC7, HDGFL2, HDLBP, HEATR5B, HEBP1, HECA, HELLS, HERC1, HERPUD1, HEXIM1, HIF1A, HINT1, HIVEP1, HLA-A, HLA-B, HLA-C, HLA-DMA, HLA-DMB, HLA-DPA1, HLA-DPB1, HLA-DQA1, HLA-DQB1, HLA-DRA, HLA-DRB1, HLA-DRB5, HLA-E, HLA-F, HMGB1, HMGB2, HMGCR, HMGCS1, HMGN1, HMGN2, HMGXB3, HNRNPA0, HNRNPA1, HNRNPA2B1, HNRNPAB, HNRNPC, HNRNPD, HNRNPDL, HNRNPH1, HNRNPH3, HNRNPK, HNRNPM, HNRNPR, HNRNPU, HNRNPUL1, HOOK2, HP1BP3, HPS1, HSD17B11, HSP90AA1, HSP90AB1, HSP90B1, HSPA1A, HSPA5, HSPA8, HSPB1, HSPD1, HSPH1, HTT, HUWE1, HVCN1, HYCC1, IAH1, IBTK, ID2, IER2, IER3, IER5, IFI16, IFI27, IFI44L, IFI6, IFITM1, IFITM2, IFITM3, IFNAR1, IFNGR1, IFRD1, IFT54, IGBP1, IGF2R, IGFBP4, IK, IKBKB, IKZF1, IKZF2, IKZF3, IL10RA, IL18R1, IL1B, IL27RA, IL32, IL3RA, IL7R, ILF2, ILF3, ILRUN, INF2, INO80D, INPP4A, INPP5D, INSIG1, INTS6L, INTS7, IP6K2, IPO5, IQGAP1, IQGAP2, IRAG2, IRF1, IRF2BP2, IRF4, IRF7, IRF8, IRGQ, ISG15, ISG20, ISYNA1, ITGA4, ITGAL, ITGAX, ITGB1BP1, ITGB2, ITK, ITM2B, ITSN2, IWS1, JAK1, JAML, JAZF1, JCHAIN, JMJD1C, JPT1, JTB, JUN, JUNB, JUND, KAT2B, KAT8, KATNA1, KCNAB2, KCNJ3, KCTD20, KDM1A, KDM2A, KDM4B, KDM5A, KHDRBS1, KIF11, KIF22, KIF5B, KLF16, KLF2, KLF3, KLF4, KLF6, KLHDC2, KLHL12, KLHL5, KLRD1, KMT2C, KMT2E, KPNB1, KRAS, KRR1, KTN1, L3MBTL2, LAMTOR4, LAP3, LAPTM4A, LAPTM5, LARP4, LAT2, LATS1, LCK, LCOR, LCP1, LCP2, LDHA, LDHB, LDLRAD4, LEF1, LENG8, LEO1, LGALS1, LILRB1, LILRB2, LIMD2, LITAF, LMBRD1, LMNA, LPIN1, LRRC45, LRRFIP1, LRWD1, LSM1, LSP1, LSS, LST1, LTA4H, LTB, LTK, LUC7L, LUC7L2, LUC7L3, LY6E, LY9, LYN, LYST, LYZ, MACF1, MACROH2A1, MAF1, MAFB, MAML2, MAN2B1, MAP1LC3B, MAP2K1, MAP3K1, MAP3K8, MAP4K1, MAP4K4, MAP7D1, MAPK1IP1L, MAPKAPK2, MAPRE1, MAPRE2, MAST1, MAT2A, MATR3, MAZ, MBD6, MBNL1, MCL1, MCUB, MDH2, MDM4, MECP2, MED15, MED7, MEF2A, MEF2C, METTL17, METTL25, MIA3, MICAL1, MICOS13, MIDEAS, MIDN, MIGA1, MINK1, MIS18BP1, MKI67, MLF1, MLLT3, MNAT1, MNDA, MOB1A, MORF4L1, MPEG1, MS4A1, MSANTD3, MSN, MT2A, MTA2, MTDH, MTERF3, MTG2, MTMR1, MTMR14, MXD1, MYADM, MYCBP2, MYH9, MYL12A, MYL12B, MYL6, MYLIP, MYO18A, MYO1F, MYO9B, MYSM1, MZT2B, NAA38, NABP2, NACA, NADSYN1, NAMPT, NAP1L1, NAP1L4, NASP, NCALD, NCF2, NCKAP1L, NCOA1, NCOA2, NCOA4, NCOR1, NCOR2, NDEL1, NDUFA1, NDUFA13, NDUFA2, NDUFA6, NDUFA7, NDUFB4, NDUFS2, NDUFS5, NDUFV2, NEMF, NEMP2, NENF, NEUROD1, NFAM1, NFATC1, NFATC3, NFE2L2, NFKB2, NFKBIA, NFKBIZ, NFRKB, NHERF1, NIBAN1, NIBAN3, NIN, NINJ1, NIP7, NIPBL, NKAP, NKAPD1, NKG7, NKTR, NMT1, NMT2, NOL11, NOLC1, NONO, NOP10, NOP2, NOP53, NOP56, NOP58, NOSIP, NPC1, NPC2, NPDC1, NPEPPS, NPM1, NR3C1, NR4A1, NR4A2, NRDC, NSD2, NSF, NSMF, NT5DC2, NUBP2, NUBPL, NUCKS1, NUCLEOLIN, NUDT21, NUFIP2, NUMA1, NUMB, NUP62, NXF1, NXPE3, OAZ1, OBSCN, OFD1, OGA, OPA1, ORAI1, OS9, OSBPL2, OSBPL8, OSER1, OSGEP, OST4, OTUD5, OXA1L, OXSR1, P2RX4, P4HB, PABPC1, PABPC4, PAFAH1B1, PAFAH1B2, PAG1, PAIP2, PAK1, PAK1IP1, PAPOLG, PARK7, PARP1, PARP14, PAXBP1, PAXX, PBRM1, PBXIP1, PCBP2, PCF11, PCM1, PCNT, PCSK7, PDCD4, PDE3B, PDE4B, PDIA3, PDS5A, PECAM1, PELI1, PEX1, PEX26, PFDN5, PFKFB3, PFKL, PFKP, PFN1, PGAP6, PGGHG, PGK1, PGM2, PGPEP1, PHACTR1, PHB2, PHC3, PHF12, PHF2, PHF3, PHIP, PHLDB3, PHPT1, PHRF1, PIAS2, PIDD1, PIEZO1, PIK3IP1, PIK3R1, PIM3, PITPNA, PKM, PKMYT1, PKN3, PLA2G4C, PLAC8, PLAUR, PLCD1, PLEC, PLEK, PLEKHO1, PLIN2, PLK3, PLXNA3, PMAIP1, PNISR, PNN, PNPLA2, PNPLA8, PNRC1, PNRC2, POLK, POLR1C, POLR2A, POLR3GL, POMP, POU2F2, PPA2, PPARA, PPDPF, PPHLN1, PPIF, PPIG, PPM1D, PPM1G, PPP1R12A, PPP1R12C, PPP1R15A, PPP2R3C, PPP2R5B, PPP2R5C, PPP2R5E, PPP4R1, PPP4R3A, PPP4R3B, PPP6C, PRCC, PRDM2, PRF1, PRICKLE3, PRKAG2, PRKAR2A, PRKDC, PRPF19, PRPF38A, PRPF38B, PRPF40A, PRPF8, PRR14L, PRRC2C, PRUNE1, PSAP, PSMA4, PSMA7, PSMB3, PSMB6, PSMB8, PSMB9, PSMC5, PSMC6, PSMD14, PSMD2, PSMD4, PSMD9, PSME1, PSME2, PSME4, PSTPIP1, PTGER4, PTMA, PTOV1, PTP4A2, PTP4A3, PTPN1, PTPN6, PTPN7, PTPRC, PTPRE, PTPRS, PTRH1, PTS, PUM1, PWWP2A, PYCARD, PYCR2, PYGO2, QRICH1, QTRT2, RAB10, RAB11A, RAB11FIP1, RAB1B, RAB31, RAB3A, RAB3GAP2, RAB5IF, RABL3, RACK1, RAD21, RAE1, RAF1, RALGAPA1, RALGAPB, RAN, RAP2B, RAP2C, RAPGEF1, RASA3, RASGEF1B, RASSF1, RASSF4, RASSF5, RBBP6, RBIS, RBM12, RBM18, RBM19, RBM25, RBM28, RBM3, RBM33, RBM39, RBM6, RBM8A, RBMX, RCAN3, RCC1L, RCSD1, RDH11, RELL1, RELT, RETN, RETREG2, REXO1, RFX2, RGCC, RGS1, RGS2, RHOA, RHOH, RIF1, RILPL2, RINT1, RIOK3, RIPOR2, RIT1, RLF, RMP64, RNASET2, RNF114, RNF145, RNF19A, RNF26, RNMT, RNPC3, RO60, ROCK1, RRBP1, RSBN1L, RSF1, RSL1D1, RSL24D1, RSPRY1, RSRC2, RSRP1, RTF1, RTN4, RUBCN, RUFY1, RUNX3, S100A10, S100A11, S100A12, S100A4, S100A6, S100A8, S100A9, SAMD3, SAMD9, SAMHD1, SAMSN1, SAP130, SAP18, SARAF, SART1, SAT1, SATB1, SBDS, SBF1, SBNO1, SCAF11, SCAPER, SCD, SCML4, SCO2, SDCBP, SDCCAG8, SDR39U1, SEC11C, SEC13, SEC24B, SEC62, SEH1L, SELENOH, SELENOK, SELENOS, SELL, SEMA4C, SEMA4D, SEMA7A, SENP1, SENP6, SERBP1, SERF2, SERP1, SERPINA1, SERPINB1, SERPINE1, SESN3, SET, SETD2, SETX, SF1, SF3A1, SF3B1, SF3B2, SF3B6, SFI1, SFPQ, SFSWAP, SGK1, SGTB, SH2B1, SH3BGRL, SH3BGRL3, SH3BP5, SH3GL1, SH3GLB2, SH3KBP1, SHARPIN, SHCBP1, SHKBP1, SIN3A, SIN3B, SIRT1, SKI, SKP1, SKP2, SLA, SLC11A1, SLC12A6, SLC14A1, SLC15A4, SLC16A1, SLC25A26, SLC25A3, SLC25A36, SLC25A5, SLC25A6, SLC27A4, SLC2A3, SLC35A3, SLC35E1, SLC38A1, SLC38A2, SLC3A2, SLC43A2, SLC4A1, SLC4A7, SLC50A1, SLC52A2, SLC5A6, SLC7A11, SLC7A6, SLC9A8, SLC9A9, SLF1, SLF2, SLFN5, SLTM, SMAP2, SMARCA2, SMARCA5, SMC1A, SMC2, SMC3, SMC4, SMCHD1, SMG5, SMG6, SMIM10L1, SMIM29, SMURF2, SNCA, SNIP1, SNRPB, SNRPD2, SNRPN, SNU13, SNX1, SNX2, SNX29, SNX5, SNX6, SNX9, SOCS5, SOD1, SOD2, SON, SOX4, SP100, SPAG7, SPAG9, SPAST, SPC24, SPDL1, SPEN, SPG7, SPI1, SPN, SPOCK2, SPON2, SPPL2A, SPPL2B, SPTAN1, SPTBN1, SQSTM1, SRA1, SRGN, SRP14, SRP72, SRPK2, SRRM1, SRRM2, SRSF10, SRSF11, SRSF2, SRSF3, SRSF5, SRSF7, SSBP3, SSR1, SSR4, SSX2IP, ST3GAL1, ST3GAL5, ST6GALNAC4, STAG2, STAM, STAT1, STAT3, STIM2, STK10, STK17A, STK17B, STK38L, STK4, STKLD1, STMN1, STRADA, STX18, SUB1, SUCLA2, SUGT1, SUMO1, SUMO2, SUMO3, SUN2, SUPT5H, SUSD1, SWAP70, SYAP1, SYF2, SYNE1, SYNE2, SYNGR2, SYT11, SYTL2, SYTL3, SZRD1, TACC1, TADA2B, TAF1, TAF11, TAF2, TAGAP, TAOK1, TAOK3, TAPBP, TASOR2, TAX1BP1, TBC1D10B, TBC1D10C, TBC1D19, TBC1D20, TBCC, TBL1XR1, TBP, TCF25, TCF4, TCF7, TCIRG1, TDP1, TERF1, TERF2IP, TES, TFRC, TGFB1, TGFBI, TGOLN2, TGS1, THEMIS2, THOC1, THOC2, THRAP3, TIA1, TIMM44, TIMP1, TIPARP, TK1, TK2, TKT, TLE4, TLE5, TLK1, TLN1, TM7SF3, TM9SF3, TMA7, TMBIM6, TMC6, TMC8, TMED2, TMEM123, TMEM129, TMEM143, TMEM156, TMEM160, TMEM170A, TMEM214, TMEM50A, TMPO, TMSB10, TMSB4X, TNFAIP2, TNFAIP3, TNFAIP8, TNFRSF13C, TNFRSF14, TNFRSF1B, TNIK, TNIP1, TNRC6B, TOE1, TOMM7, TOMM70, TOP1, TOP2B, TOPORS, TOR1AIP2, TOX4, TP53INP1, TPM3, TPM4, TPR, TPT1, TRA2B, TRABD, TRAF6, TRAFD1, TRAM1, TRAPPC8, TRIB1, TRIM4, TRIM56, TRIM59, TRMT11, TRPS1, TRPT1, TRRAP, TSC2, TSC22D3, TSEN15, TSN, TSPO, TSPYL2, TTC14, TTC17, TTC19, TTC3, TTC31, TTC32, TTC39C, TTN, TUBA1A, TUBA1B, TUBB, TUBB4B, TUBD1, TUT1, TUT7, TWSG1, TXN, TXNDC11, TXNIP, TYMP, TYROBP, TYW1, TYW5, U2SURP, UBA3, UBA52, UBALD2, UBB, UBC, UBE2C, UBE2D3, UBE2E2, UBE2G1, UBE2I, UBL5, UBQLN1, UBQLN2, UBR2, UBR4, UBXN1, UBXN4, UCP2, UGCG, UHRF2, UPF1, UPF2, UPP1, UQCR10, UQCR11, UQCRB, UQCRC1, UQCRQ, USP1, USP15, USP24, USP30, USP34, USP8, USPL1, UTRN, UXT, VAMP5, VAMP8, VAPA, VAV3, VCAN, VDAC1, VIM, VPS13C, VPS16, VPS28, VPS36, VPS51, VRK1, VSIR, WAC, WARS1, WAS, WDR76, WHAMM, WIPF1, WNK1, WSB1, WWC3, XBP1, XPNPEP1, XRCC1, XRN1, XRN2, YBX1, YME1L1, YPEL5, YTHDC1, YWHAB, YWHAE, YWHAZ, ZAP70, ZBTB37, ZBTB7A, ZC3H13, ZC3H15, ZC3H3, ZC3HAV1, ZEB2, ZFAND3, ZFAND5, ZFC3H1, ZFP36, ZFP36L1, ZFP36L2, ZMAT2, ZMAT3, ZMYM2, ZNF106, ZNF292, ZNF318, ZNF331, ZNF43, ZNF506, ZNF507, ZNF516, ZNF557, ZNF626, ZNF654, ZNF70, ZNF708, ZNF791, ZNF830, ZNF91, ZNF92, ZNHIT1, ZRANB1, ZSWIM7, ZWINT, ZZEF1

Column: Table1.xlsx-Supplementary_Table_6-ligand
Genes (35): ADGRE5, ANXA1, APP, CD22, CD69, CD86, CD99, CLEC2B, CLEC2D, HLA-A, HLA-B, HLA-C, HLA-DMA, HLA-DMB, HLA-DOA, HLA-DPA1, HLA-DPB1, HLA-DQA1, HLA-DQA2, HLA-DQB1, HLA-DRA, HLA-DRB1, HLA-DRB5, HLA-E, HLA-F, HLA-G, LGALS9, MIF, NCAM1, PECAM1, PTPRC, RETN, SELPLG, SEMA4D, TNF

Column: Table1.xlsx-Supplementary_Table_6-receptor
Genes (21): CAP1, CD22, CD4, CD44, CD55, CD74, CD8A, CD8B, CD99, CTLA4, FPR1, KLRB1, LILRB1, LILRB2, NCAM1, PECAM1, PILRA, PLXNB2, PTPRC, SELL, TNFRSF1B

Column: Table1.xlsx-Supplementary_Table_6-pathway_name
Genes (12): ADGRE5, APP, CD22, CD86, CD99, MIF, NCAM1, PECAM1, PTPRC, SELPLG, SEMA3F, TNF

Column: Table1.xlsx-Supplemtary_Table_7-ligand
Genes (10): ADGRE5, APP, HLA-DPA1, HLA-DPB1, HLA-DQB1, HLA-DRA, HLA-DRB5, HLA-F, LGALS9, PECAM1

Column: Table1.xlsx-Supplemtary_Table_7-receptor
Genes (6): CD4, CD44, CD55, CD74, LILRB1, PECAM1
